Paper: PMC7299630
Source: Rummagene, which extracts columns of genes from supplementary tables. Genes are given as human symbols even where the study used another organism, and not in the table's order.

Column: aba5136_Table_S1.xlsx-GEO_DAP3_ESCC_EC-gene
Caption: aba5136_Table_S1.xlsx
Genes (290): GINS1 LZIC GNL3L DNAJC22 CLPX FCF1 LYRM7 MRI1 C2orf68 SHC1 CDK10 SPTSSA RAD1 KIFC1 SSH1 OPA3 GOLGA3 XRCC2 HIF1AN APOOL VMAC PHF7 BSDC1 GGCX NPLOC4 CNOT9 GAS2L3 N4BP2L2 MVP TMEM170A ICOSLG DCAF16 SLC26A2 NDUFB1 HAUS2 HP1BP3 PGPEP1 GNPNAT1 SRFBP1 PSMD12 L2HGDH MORN1 DMAC2L TARDBP ZNF764 SNED1 SLC16A7 QPCTL SLC35E1 PPHLN1 AHR DFFA SPINK5 MPHOSPH8 KIAA0930 MTA1 CASP8 EIF2S3 ACER3 ENDOV TRIM65 C21orf58 CWF19L1 PAQR5 GRHPR CBFA2T2 TOP6BL HPSE UPF3A TAF15 LIMD1 PIGM CLMP ACBD4 AJUBA ZNF431 CBX5 CCNYL1 VHL AP1S3 MYLK3 METTL6 COX18 DHFR2 PDE10A ZNF101 ZNF514 ZYG11B ANKRD10 MATR3 ZNF587 PRPF3 POLH MIS12 TRAP1 CALCOCO2 SUCLG1 SANBR METTL16 PXMP4 ACOX1 RBSN KLHL27 PIEZO1 TOP3A KIF1C SERBP1 RABGEF1 PDP2 PDZD7 SPAG9 EXOSC2 SMYD4 NFATC2IP EXOG IRAK4 FOXRED2 SGO1 TIMM50 MRNIP EIF2B1 TMEM120B ZYG11A CHTOP TRIM56 FAM20B SULT1A1 SLC35A3 GTF2H3 BPNT1 NOCT CALM1 RPL27A GATD1 EML2 NIT1 LYRM2 ZNF714 CA5B ANAPC16 ICE2 SLC35D4 DPY19L4 ZNF655 NASP APAF1 PLEKHA2 MRTO4 DHFR ZDHHC20 KRTCAP2 MAVS PGAM5 TRMT13 UBXN7 ZNF417 NOP14 CPNE7 AGMAT SPC24 HAPSTR1 SLC20A2 RBBP9 UGGT1 GNB4 CCAR1 STK4 C4BPB CEBPZOS KICS2 ZNF320 PTER ZNF621 SLC16A6 ATP1B3 SLC12A6 RSL1D1 ZNF397 VPS29 AP5B1 DBT GNE FAM168B SLC25A29 MRPS16 PPP1R12B AURKA WDR73 KAT8 IPO9 CPT1A MRPL30 GSR SPG7 FANCA MTCL2 ZNF639 GINS4 PTPN14 PSMB2 RPL30 SLC35E2B C6orf62 MAGT1 CCDC24 NOM1 COQ4 ATM CENPN SMC4 EEF2K POLG2 YJU2B ZC3H14 RAB2B SOD2 ASS1 QTGAL COX15 EEF1AKMT2 NDE1 TRMT2B PRR11 DTD2 HINT1 CASP9 CENPK NUP43 CRCP KXD1 JRK H2AZ2 SMIM14 ALDH6A1 INTS11 MMACHC STEEP1 MCUR1 IQCB1 SOAT1 NIBAN1 ZBTB8A TFE3 CD46 C15orf40 MDM4 RASSF1 EMC1 PVR GJC1 DNAJC21 GSTCD PHACTR4 GTPBP10 PHAX PEX26 GPALPP1 SRP9 RBM39 WDR90 XIAP BKGD MCM4 CPM ZZZ3 AARS1 EMP2 CTH FADS1 VTI1A RPL13 ICMT FBXL18 CDK13 H6PD MPRIP SLC25A16 KIAA1143 CENATAC SAMHD1 ENOSF1 NMRAL1 SNRPD3 TLCD2 SH3BP2 GFPT1 PAICS TIPE1 ZNF776 PGS1

Column: aba5136_Table_S1.xlsx-GEO_DAP3_ESCC_EC-Gene_refGene
Caption: aba5136_Table_S1.xlsx
Genes (283): SSH1 TFE3 SERBP1 ZNF764 MPRIP SLC26A2 FCF1 MPHOSPH8 SLC35D4 RBBP9 PRR11 GINS1 ZNF320 LZIC CPM ENDOV CBFA2T2 GAS2L3 DNAJC21 STK4 GGCX YJU2B RABGEF1 AURKA CA5B SOAT1 TIMM50 CTH COX15 ZYG11B MRPL30 TIPE1 KIFC1 ACER3 VHL CALM1 HAPSTR1 AGMAT QPCTL CWF19L1 CPNE7 ALDH6A1 OPA3 GNB4 ZNF639 PGPEP1 SRP9 PDE10A INTS11 MAVS CPT1A CENATAC ASS1 MTCL2 ZNF397 SANBR SNED1 C4BPB ATM NDUFB1 GATD1 PEX26 ZZZ3 RBM39 METTL6 NDE1 TOP6BL HINT1 VTI1A SRFBP1 RBSN TRMT2B SPC24 QTGAL TRIM56 C6orf62 SGO1 ZNF431 TRIM65 HPSE CD46 PVR CASP9 MRTO4 DHFR2 AP1S3 APOOL GTPBP10 SPINK5 SNRPD3 EEF2K FAM20B MYLK3 KIAA1143 C15orf40 SLC20A2 SULT1A1 NOCT KRTCAP2 AARS1 ARPIN PHAX TMEM170A CNOT9 MIS12 PGS1 NASP HIF1AN SYNJ2BP CALCOCO2 GNE ZNF587 CCAR1 ZNF655 PDZD7 AP5B1 RPL27A SMYD4 PIEZO1 EML2 ZBTB24 NIT1 UGGT1 JRK SH3BP2 ACBD4 UBXN7 GFPT1 FBXL18 DNAJC22 APAF1 CCDC24 NPLOC4 ZC3H14 RAB2B SLC35E2B MTA1 SLC25A29 NOP14 VMAC ENOSF1 SHC1 HAUS2 KAT8 GTF2H3 RPL30 PXMP4 GSTCD RAD1 DMAC2L MRNIP MVP SLC12A6 CLPX EEF1AKMT2 IRAK4 RPL13 GPALPP1 CDK10 ICE2 POLH LYRM7 SMC4 COX18 CBX5 EXOG PLEKHA2 H6PD FANCA SLC25A16 MCUR1 GJC1 XIAP TLCD2 TAF15 KLHL27 TMEM120B SPTSSA DPY19L4 ANAPC16 IQCB1 POLG2 STEEP1 C2orf68 WDR90 DCAF16 BKGD ANKRD10 MDM4 SPAG9 CDK13 TOP3A NOM1 SLC16A7 UPF3A KIAA0930 N4BP2L2 FADS1 MMACHC PDP2 PSMB2 ICMT KXD1 EIF2B1 PIGM SOD2 EMP2 RSL1D1 L2HGDH EXOSC2 NIBAN1 RNF115 AJUBA SUCLG1 VPS29 GSR FOXRED2 MATR3 KICS2 ACOX1 PHACTR4 MAGT1 GRHPR TARDBP GNPNAT1 ZBTB8A RASSF1 CASP8 CEBPZOS DFFA PRPF3 AHR CCNYL1 GNL3L PGAM5 ZNF101 TRMT13 EMC1 ICOSLG HP1BP3 PPHLN1 PSMD12 METTL16 ZYG11A ZNF776 PTPN14 TRAP1 NUP43 DBT IPO9 CENPK COQ4 FAM168B MORN1 KIF1C CLMP GOLGA3 C21orf58 LYRM2 MRI1 H2AZ2 EIF2S3 SLC35A3 NFATC2IP PHF7 ZNF714 NMRAL1 ZNF621 ATP1B3 PAICS BSDC1 ZNF417 PTER CRCP CENPN SLC35E1 PPP1R12B SPG7 XRCC2 SAMHD1 CHTOP MCM4 DHFR

Column: aba5136_Table_S3.xlsx-over-editing_sites-Gene
Caption: aba5136_Table_S3.xlsx
Genes (22): TRAP1 MDM4 PDP2 NOM1 CDK10 BPNT1 MRI1 TMEM170A METTL6 GNL3L ICMT RSL1D1 VTI1A LIMD1 DHFR PGAM5 CENPN MAGT1 MMACHC TIMM50 HP1BP3 PDZD7

Column: aba5136_Table_S2.xlsx-GEO_DAP3_ESCC_KY-gene
Caption: aba5136_Table_S2.xlsx
Genes (458): NICN1 NOP14 EEF1AKMT2 SPG7 NCBP3 GTF2H3 TRMT13 INPP5B HINFP FKBP3 UGGT1 POM121C PSMB5 INTS11 WDR45B PHAX ATG14 PEX26 PSMD7 CEBPZOS TMPO B3GAT3 RPL28 H2AZ2 TMEM120B COX6C MCM3AP MRPL30 KATNBL1 PARD6G UPF3A NDE1 F11R NOM1 DGLUCY CPNE1 ZBTB25 YJU2B ZNF397 MTA1 RBM4 C2orf68 UCHL1 PRODH TTC38 VPS53 PLEKHA2 RANGAP1 FAM168B EPCAM HP1BP3 SIX4 UBXN7 SNAP23 GATC CENPN CDC6 RNF114 AHR ARFGAP2 ZNF562 XIAP IGF2BP2 DPY19L4 CHTOP DENND6A CRYZL1 COPS2 C15orf40 HINT1 TMT1A ZNF431 KLHL42 ERV3-1 ANAPC5 MELTF METTL2B MRI1 NPLOC4 GJC1 IQANK1 RILPL1 PGPEP1 TOP6BL CLCC1 TMEM170A MAPK1IP1L OPA3 MRPS10 BCAM SCAI APAF1 DTD2 KLHL27 CASP8 MREG ADAMTS13 POLR1E ZNF785 ALDH6A1 UGGT2 SPACA9 ZFP42 VTI1A HPSE MAVS KIF1C OSBP TUBGCP2 NCSTN SRP54 STX2 SLC38A10 PHF7 DNAJC21 SGO1 PGS1 STX5 SLC12A9 PSMD12 SNAPC1 WDR90 KXD1 LSG1 OSGEP BLCAP HOOK3 GFOD2 SLC52A1 ZMYM1 FOXK1 MIS12 BIVM GTF2F1 ANAPC16 KLHL11 DAP3 PAFAH1B1 PSMB2 THBS3 MBD3 ARPC2 LSM7 SLC35E1 HERPUD1 MDM4 CBS RBX1 PEX13 NOS1 H6PD GAS2L3 IRAK4 CFAP418 TBL1XR1 PPIA SLC35D4 MPRIP ZNF821 MDM2 SALL4 ZYG11B DCAF16 CD46 RBSN SMYD5 GGA1 ATM SLC20A2 PIEZO1 ARHGAP26 EIF2B1 LINC02210-CRHR1 SNTB2 MIS18BP1 PSME3IP1 AP1S3 JRK POLG2 NDUFB1 SENP2 CALR LTO1 FBXL18 PXMP4 ZNF639 METTL16 KIF3A HADHB BMAL2 HAUS2 SLC17A5 DFFA APPL2 SMYD4 FBXL12 CCAR1 PDIA6 AARS1 ADAP2 TAF6 VMAC SPC24 SYTL1 ACBD7 ANKLE2 GSR GNL3L ACOX1 HYCC2 CEP97 EEF2K FCF1 ZNF169 RARS1 RNF212 ICMT BKGD LZIC LONP1 KLC2 TMEM192 NUP43 MRPL52 LRRC57 XPO6 SANBR KLC1 RNASEH1 LRRC37B TAF8 ADAT1 SERBP1 PEX16 IGHMBP2 MMACHC SNX1 STEEP1 ERF FBXW8 MAP3K5 CCDC124 RPL30 CPT1A SLC12A6 KRABD2 DNAAF5 ADGRL1 DMAC2L LIMD1 SELENOO RAB2B POLA2 DTX3L TRMT2B TAF15 NSD2 RAD1 CDK10 SMARCA4 KRTCAP2 KDELR2 GOLGA3 GPATCH2L HNRNPA1L2 N4BP2L2 COX7B MFN1 ZNF101 GRIA2 GGCX SAMHD1 FAM20B TGOLN2 AKR1C2 ARSA SLC35A3 RBBP9 CRCP SNRPD3 SPRING1 SMIM14 NEIL1 ZNF283 AKAP9 PGAM5 KCNG1 TIPE1 PVR MED18 MTCL2 GLOD4 NDUFV3 HAPSTR1 NASP SSH1 COX18 ATG12 ARSD HSPD1 AURKA LRP5 SPIDR L3MBTL1 ZNF440 SIRAL2 MCPH1 SDF4 EMP2 WDR6 SLC16A5 MCCC1 PDP2 RBM5 LAMTOR4 KIAA0930 CENATAC TSPAN10 PHACTR4 ZNF718 GINS4 ZNF621 SULT1A1 LZTS2 DOC2A STK4 MPHOSPH8 INIP CTSB APOL6 ATXN2L SSR3 ZDHHC4 SSBP1 MARVELD3 ZNF587 MRNIP IQCB1 ACBD4 CTTN RFWD3 ZDHHC20 PLPP5 CPSF4 DNM1 ZNF776 FOXRED2 MAGT1 L2HGDH SRP9 RBM3 ZNF655 BCL2L13 DMKN TRIM65 MRPS16 BPNT1 NOL9 ADAM19 RBM39 MAEA TFDP2 LYRM2 LTBP3 CHEK1 TRAP1 PRKCSH PRKX VHL POPDC1 NCBP2 PRR11 CBFA2T2 GK5 CBX5 RNFT2 GNE CLIP4 CORO1C DNAJC24 SAMD5 DBT ENDOV SPAG9 WDR73 NUTF2 RPAIN TIMM50 EMC1 SLC25A29 PPP1R13L MCM4 APBA3 FBXL20 AJUBA FDPS GTPBP10 NFATC2IP SOD2 C11orf58 PTPN14 GINS1 SON AUH MED21 RCC2 SLC26A2 TMEM44 CLEC12A PAICS CWF19L1 P4HB GDPD1 SKA1 COX11 AP4S1 TLCD2 CDC5L AP5B1 SUMF2 MCUR1 DMTF1 TRIM56 MTDH C14orf119 CLPTM1L NDUFB7 POLR3E COQ4 SLC35E2B DHX34 ANKRD13D DPH1 METTL6 EXOSC2 ANKRD10 GIPC1 LNPK OTUD7B GATD1 COPE RABGEF1 ZNF554 RSL1D1 GSTCD NSMCE4A CDK13 MAPK13 PPP1R3E EIF2S3 CTSA NIF3L1 GBP6 KAT8 GNPNAT1 NT5C2 RPL27A APOOL

Column: aba5136_Table_S2.xlsx-GEO_DAP3_ESCC_KY-Gene_refGene
Caption: aba5136_Table_S2.xlsx
Genes (450): CEP97 ANKRD13D NOM1 SLC20A2 NOL9 TSPAN10 FCF1 ZBTB24 ZNF718 PHACTR4 NUTF2 TOM1L1 PEX26 MCM4 FDPS MPRIP RPL28 CRCP ZNF562 ATXN2L MAPK13 ERF TIMM50 HADHB SKA1 RBM5 PSMB5 AARS1 ARPC2 DGLUCY DNAJC21 ACBD4 ATM YJU2B ZBTB25 STX5 CTSA WDR45B RBX1 ANAPC5 F11R SAMHD1 KLHL42 SIRAL2 IQCB1 DFFA RPL36A GAS2L3 KCNG1 NSD2 STX2 POLA2 MAPK1IP1L ERV3-1 RNFT2 ZNF655 KDELR2 CCDC124 BKGD SNAPC1 CEBPZOS SLC35E1 RCC2 RABGEF1 POPDC1 MCM3AP ANKRD10 JRK FBXL12 NDUFV3 TMEM192 C14orf119 RBSN OPA3 ZNF639 LINC02210-CRHR1 SLC26A2 WDR6 VTI1A SALL4 SPAG9 PPP1R3E RNF212 GINS1 SDF4 PLPP5 UBXN7 CENPN CCAR1 GPATCH2L AKAP9 PHF7 SAMD5 DPY19L4 DENND6A NCBP3 TRIM56 RANGAP1 TMPO PRKX AHR CENATAC MTDH SLC35A3 ARSD SENP2 SMYD5 SLC12A9 NDE1 HAUS2 TMEM120B FAM168B AP4S1 UGGT1 DMAC2L CLIP4 SULT1A1 DTX3L L3MBTL1 SUMF2 KLC2 MDM4 METTL16 CLPTM1L PVR PLEKHA2 EEF2K MREG GGA1 PDIA6 SPC24 SSH1 GATD1 KIF3A ZMYM1 B3GAT3 OTUD7B TRMT13 CDK13 N4BP2L2 SLC52A1 HAPSTR1 KAT8 CHTOP TMEM44 APPL2 P4HB EMC1 SGO1 SOD2 COX7B ZNF283 PSMD7 ZYG11B AURKA MARVELD3 ADAP2 CD46 FAM20B WDR90 LTBP3 HINFP RAB2B SNRPD3 MAVS DNAAF5 CPT1A GIPC1 H2AZ2 BIVM HSPD1 KRTCAP2 ZNF621 BCAM DBT BCL2L13 LZTS2 ANAPC16 FBXL18 H6PD CLCC1 ZNF440 ZNF554 MCUR1 C11orf58 RSL1D1 GSR L2HGDH SSBP1 SYTL1 SNAP23 DNAJC24 HYCC2 PSMD12 TBL1XR1 ZDHHC4 NUP43 FOXK1 CALR TMT1A MBD3 LRRC37B POM121C IGF2BP2 KLHL11 PAFAH1B1 STEEP1 ACBD7 MFN1 MRPS10 APOL6 MIS18BP1 CLEC12A OSBP XIAP PGS1 TTC38 TLCD2 SMYD4 PIEZO1 KRABD2 ARSA SLC16A5 LTO1 POLR1E ZNF776 MTA1 RBBP9 MED18 DNM1 PRR11 EPCAM LYRM2 CPNE1 GOLGA3 SRP54 IGHMBP2 NCSTN CORO1C METTL6 CHEK1 PPIA GTPBP10 EMP2 APAF1 ZNF397 MDM2 SNTB2 MRNIP MPHOSPH8 HNRNPA1L2 MELTF HERPUD1 NOP14 DAP3 SRP9 TIPE1 SYNJ2BP SLC38A10 ICMT LZIC SMARCA4 NASP RFWD3 C15orf40 DMTF1 MRPL52 TRAP1 PTPN14 GNE VPS53 PSME3IP1 LSM7 CRYZL1 POLG2 INIP RBM4 ZNF785 CTTN HINT1 NIF3L1 EXOSC2 MED21 FKBP3 SPIDR TRMT2B PRODH VHL COPS2 CBFA2T2 CDC6 RPL27A LSG1 CBS DHX34 BORCS8 MMACHC GK5 GFOD2 BLCAP METTL2B RBM3 FBXL20 SPRING1 AJUBA GNL3L NDUFB7 ATG12 NOS1 CFAP418 FOXRED2 PGPEP1 SSR3 TFDP2 LAMTOR4 ATG14 SLC35E2B THBS3 COQ4 NICN1 SERBP1 EIF2S3 ENDOV TAF8 KIAA0930 AUH MAGT1 PPP1R13L RBM39 RILPL1 PRKCSH GSTCD INPP5B LRRC57 MRPL30 NSMCE4A PEX13 NCBP2 ZNF431 SIX4 AP5B1 NDUFB1 ZNF587 MCCC1 RAD1 HOOK3 COX6C KATNBL1 CASP8 SPG7 NPLOC4 MIS12 SLC35D4 RPAIN GATC GDPD1 C2orf68 NT5C2 SLC17A5 XPO6 WDR73 IQANK1 PHAX RNF115 GLOD4 APOOL ADAT1 AKR1C2 FBXW8 ALDH6A1 DMKN TMEM170A PXMP4 TUBGCP2 RARS1 STK4 EIF2B1 ACOX1 PAICS REXO4 TRIM65 LONP1 KLHL27 SLC12A6 UCHL1 RNF114 DCAF16 MRI1 MAEA RNASEH1 COX18 ARHGAP26 LRP5 GNPNAT1 ZNF169 TOP6BL GTF2H3 ANKLE2 CDK10 OSGEP KLC1 KIF1C PDP2 SLC25A29 GRIA2 SELENOO ZNF821 TAF6 UPF3A CBX5 TGOLN2 IRAK4 ZNF101 UGGT2 ADAM19 ZFP42 MTCL2 SANBR PEX16 NFATC2IP SNX1 AP1S3 KXD1 GTF2F1 VMAC DOC2A GGCX COPE DPH1 PGAM5 LNPK SPACA9 TAF15 GBP6 SON POLR3E GJC1 CWF19L1 EEF1AKMT2 CDC5L RPL30 PSMB2 HP1BP3 CTSB ARPIN HPSE ARFGAP2 SCAI INTS11 NEIL1
